Paper: PMC12789029 (part 2 of 2)
Gene lists read by software from the paper's tables and supplementary files (Rummagene). Names were converted to human gene symbols, whatever the organism studied; row order is not kept.

Column: 41375_2025_2791_MOESM8_ESM.xlsx-d30_t_4_11_vs_d70_CD19_t_4_11-name
Genes (1881): AAMP, AARS2, AASDHPPT, ABCA2, ABCB7, ABCE1, ABCF1, ABHD12, ABHD14B, ABHD15, ABI2, ABI3, ABL2, ABRACL, ABRAXAS1, ACAD9, ACAT2, ACBD4, ACER3, ACIN1, ACO2, ACOT7, ACP5, ACSL1, ACSL3, ACSS1, ACTB, ACTN1, ACTN4, ACTR1B, ACYP2, ADAM10, ADAM15, ADAP1, ADCK5, ADCY6, ADI1, ADISSP, ADK, ADM2, ADPRS, ADRB2, AEBP1, AFMID, AGAP2, AGO4, AGPAT3, AGPS, AHCY, AHDC1, AK2, AKAP8, AKNA, AKR1B1, AKR7A2, AKT2, AKT3, ALAS1, ALDH16A1, ALDH2, ALDH3B1, ALDH9A1, ALG1, ALG2, ALPK1, ALYREF, AMD1, ANAPC13, ANAPC16, ANKMY2, ANP32A, ANTKMT, ANXA2, ANXA2R, ANXA4, ANXA5, AOAH, AP1S1, AP2A1, AP2S1, AP5B1, APBB1IP, APLP2, APMAP, APOL2, APRT, APTX, AQR, ARAP1, ARF3, ARHGAP1, ARHGAP17, ARHGAP18, ARHGAP45, ARHGDIB, ARHGEF3, ARHGEF40, ARHGEF6, ARHGEF7, ARID3A, ARID3B, ARID4B, ARIH2, ARL11, ARL17A, ARL4A, ARL4C, ARL6IP5, ARL8B, ARLN, ARMC5, ARPC2, ARPC4, ARPC5, ARRB2, ARRDC1, ARSA, ARSD, ARSG, ASB7, ASMTL, ASS1, ATAD3A, ATF2, ATF4, ATF5, ATL3, ATOX1, ATP1A1, ATP1B3, ATP2B4, ATP5MC2, ATP5MC3, ATP5MF, ATP5MG, ATP6AP1, ATP6AP2, ATP6V0B, ATP6V0D1, ATP6V1B2, ATP6V1C1, ATP6V1D, ATP6V1F, ATP9A, ATXN1L, AURKA, AZIN1, B4GAT1, B9D2, BAALC, BACH1, BAD, BAG1, BAG6, BAHCC1, BANK1, BASP1, BATF, BBIP1, BCAT1, BCL11A, BCL2L13, BCL6, BCLAF1, BCOR, BCR, BEX4, BIVM, BLMH, BLNK, BLOC1S1, BLOC1S2, BLVRB, BNIP3, BRD2, BRD7, BRF1, BRI3, BRI3BP, BSG, BTBD3, BTBD6, BTF3, BUD13, BUD31, C10orf88, C11orf24, C12orf57, C12orf76, C14orf93, C19orf38, C1D, C21orf91, C22orf39, C2CD2L, C5, C8orf82, CA5B, CAAP1, CACUL1, CALCOCO1, CALCOCO2, CALM1, CALR, CAMK2D, CAMK2G, CAND1, CANX, CAPG, CAPRIN1, CAPZA2, CARD16, CARD8, CARS2, CASP1, CASP4, CCDC102A, CCDC107, CCDC124, CCDC159, CCDC167, CCDC50, CCDC6, CCDC69, CCDC82, CCDC86, CCDC88A, CCDC90B, CCNB1IP1, CCND3, CCNF, CCNG1, CCNY, CCR1, CCR7, CCS, CCT4, CCT5, CCT6A, CD14, CD19, CD22, CD276, CD302, CD36, CD37, CD4, CD47, CD52, CD63, CD68, CD7, CD72, CD74, CD79A, CD79B, CD81, CD86, CD9, CD96, CD99, CDC123, CDC25A, CDC25B, CDCA8, CDIPT, CDK2AP1, CDK4, CDK5, CDK7, CDK9, CDKAL1, CDKN2D, CDT1, CEBPA, CEBPB, CELF2, CEMIP2, CENPM, CENPX, CEP164, CEP55, CEP78, CERK, CES1, CETN2, CFAP119, CFAP20, CFD, CHAC1, CHCHD10, CHCHD2, CHD1, CHD8, CHEK1, CHFR, CHID1, CHML, CHMP5, CHP1, CHPT1, CHST2, CIAO1, CIAO2A, CIT, CITED4, CLASP1, CLCN7, CLDN15, CLDND1, CLEC11A, CLEC2B, CLEC9A, CLK3, CLSPN, CLSTN1, CLU, CLUH, CMC1, CMIP, CMPK2, CNDP2, CNIH4, CNN2, CNNM3, CNOT11, CNOT6, CNOT8, CNP, CNPY2, COA7, COASY, COG4, COLGALT2, COMMD5, COMMD9, COMT, COPS6, COPZ1, COQ2, CORO1B, CORO7, COTL1, COX6A1, COX7B, CPM, CPQ, CPSF6, CPT1A, CREB3L4, CRTAP, CRTC3, CSE1L, CSF2RB, CSNK2A2, CSPG4, CSPP1, CSRNP1, CSRP2, CST3, CSTA, CSTPP1, CTCF, CTDP1, CTDSP2, CTNNA1, CTNNAL1, CTNNBIP1, CTNS, CTPS2, CTSA, CTSB, CTSD, CTSG, CTSH, CTSO, CTSS, CTSZ, CXCR4, CXXC5, CYB561D1, CYB561D2, CYB5R1, CYBB, CYBC1, CYCS, CYFIP2, CYP1B1, CYP2R1, CYREN, CYRIA, CYSTM1, CYTH2, CYTIP, DALRD3, DAXX, DAZAP1, DAZAP2, DBI, DBNL, DCAF12, DCAF7, DCP2, DCPS, DCTN3, DCUN1D2, DDAH2, DDIT3, DDIT4, DDOST, DDX21, DDX6, DEAF1, DECR1, DEDD2, DENND1A, DERL3, DGKZ, DGUOK, DHCR24, DHCR7, DHRS7, DIAPH2, DISP1, DKC1, DLAT, DLD, DLG1, DLG4, DMTF1, DNAH11, DNAJA1, DNAJA2, DNAJB2, DNAJC1, DNAJC5, DNAL1, DNASE2, DNM1L, DNPEP, DNTTIP1, DOCK10, DOCK5, DOK1, DOK2, DPM3, DPP7, DPP9, DPY19L3, DPYSL2, DRAP1, DTD2, DTX3L, DTX4, DUS3L, DUSP22, DUSP3, DUSP4, DUSP7, DUT, DYNC1H1, DYNC1LI2, EBP, ECH1, ECHS1, ECPAS, EDEM2, EEF1A1, EEF1AKMT1, EEF2, EEIG2, EFHD2, EFTUD2, EGFL7, EHD1, EIF1, EIF1AX, EIF2AK1, EIF2B1, EIF2S3, EIF3A, EIF3E, EIF3F, EIF4E2, EIF4EBP2, EIF4G1, EIF4H, EIF5B, EIF6, ELF4, ELOC, EMC1, EMC3, EMC4, EMD, EMILIN2, ENDOV, ENGASE, ENTPD7, ENY2, EPC1, EPDR1, ERF, ERGIC1, ERGIC3, ERLIN1, ERP29, ERP44, ESRRA, ESYT2, ETS2, ETV6, EXD3, EXOSC5, EXOSC6, EXT2, F13A1, FAABTP, FAAP20, FADS1, FADS2, FAF1, FAH, FAM117B, FAM184B, FAM234A, FAM32A, FAM43A, FAM50A, FAM89B, FANCE, FASN, FASTK, FASTKD2, FAU, FBLN1, FBRS, FBXL12, FBXL19, FBXL3, FBXO11, FBXO22, FBXW4, FBXW7, FCER1G, FCF1, FCGRT, FDFT1, FDPS, FDXR, FEZ1, FGD2, FGFBP2, FILIP1, FIP1L1, FIS1, FKBP1A, FLI1, FLII, FLNA, FLNB, FMC1, FMNL1, FNBP1, FOSL2, FOXM1, FOXO3, FOXP1, FOXP4, FOXRED2, FPGS, FRA10AC1, FRAT2, FRMD4B, FTH1, FTL, FUCA1, FUNDC1, FUNDC2, FUS, FUT4, FUZ, FYB1, FZD2, G3BP1, G3BP2, G6PD, GAA, GADD45GIP1, GALE, GANAB, GAPT, GARS1, GAS7, GATB, GATD1, GBA1, GBGT1, GBP2, GCAT, GCDH, GCNT1, GDF11, GFM1, GFPT1, GGA2, GGT7, GIGYF2, GLA, GLB1, GLIPR1, GLIPR2, GLOD4, GLRX5, GLT1D1, GLT8D1, GLUL, GM2A, GMFG, GMIP, GMNN, GMPS, GNAQ, GNE, GNL3L, GNPTAB, GNPTG, GNS, GOLGA5, GOSR2, GPALPP1, GPN2, GPN3, GPR107, GPSM2, GPX7, GRB2, GRINA, GRK2, GRK6, GRN, GSN, GSTO1, GSTP1, GSTZ1, GTF2H3, GTF2H5, GTPBP6, GUCY1A1, H1-10, H2AC18, H2AC19, H2AJ, H2AZ2, H2BC5, H3-3B, HADH, HADHA, HAGHL, HAL, HAT1, HAUS7, HCFC1R1, HCK, HCLS1, HDAC3, HDDC3, HDGF, HDHD5, HDLBP, HEATR3, HEATR5B, HELLS, HEMK1, HERPUD1, HERPUD2, HES6, HHEX, HIBADH, HIBCH, HIF1A, HIGD2A, HIRA, HK1, HLA-A, HLA-B, HLA-DMA, HLA-DMB, HLA-DPA1, HLA-DPB1, HLA-DRA, HLX, HMCES, HMG20B, HMGCR, HMGXB4, HMX3, HNRNPA0, HNRNPA1L3, HNRNPA2B1, HNRNPA3, HNRNPAB, HNRNPC, HNRNPDL, HNRNPF, HNRNPH3, HNRNPK, HNRNPU, HNRNPUL2, HOOK3, HP1BP3, HPS1, HPS6, HSBP1, HSD17B11, HSD17B4, HSDL2, HSF2, HSP90B1, HSPA4, HSPA5, HSPD1, HTATIP2, HTRA3, HUWE1, HYCC2, IAH1, IARS1, ICAM3, ID2, IDH2, IER5, IFI16, IFI35, IFITM2, IFNAR2, IFNGR1, IFT46, IGF2BP3, IGF2R, IGFBP2, IGFBP4, IGFLR1, IGLL1, IKZF1, IKZF4, IL13RA1, IL16, IL17RA, IL21R, IL2RG, IL3RA, IL6R, IL7R, IMMT, IMP3, IMPA2, IMPDH1, INF2, INIP, INO80, INO80C, INPP5F, INPPL1, INSIG1, INTS1, INTS11, INTS14, INTS7, INTS8, IQSEC1, IRAK3, IRAK4, IREB2, IRF5, IRF8, ISOC2, IST1, ITGA2B, ITGAE, ITGAL, ITGB2, ITGB3BP, ITGB7, ITM2C, ITPA, ITPK1, ITPR2, IVD, IVNS1ABP, JAML, JARID2, JMJD4, JSRP1, JUP, KARS1, KAT2A, KATNB1, KBTBD11, KBTBD2, KCNAB2, KCNE3, KCNK10, KCNK6, KCNN4, KCNQ5, KCTD21, KCTD5, KDELR1, KDM2A, KDM2B, KDM5A, KHSRP, KIAA0930, KIAA1143, KIAA2013, KIF11, KIF18A, KIFC1, KLF13, KLF6, KLHL22, KNOP1, KPNA1, KPNA2, KPNA3, KSR1, KTI12, KTN1, KXD1, LAMC1, LAMP1, LAMP2, LAMP5, LAMTOR1, LAMTOR2, LANCL1, LAPTM5, LARP4, LASP1, LAT2, LBH, LCMT1, LDLRAP1, LEMD3, LETMD1, LGALS1, LGALS9C, LILRB4, LIMS1, LIN54, LIN7C, LMAN1, LMNA, LMNB1, LMNB2, LOC102724594, LPCAT2, LPXN, LRFN3, LRFN4, LRG1, LRMDA, LRP10, LRP8, LRPAP1, LRRC14, LRRC25, LRRC40, LRRC42, LRRC75A, LRRC8C, LRRFIP1, LRRK1, LRSAM1, LSP1, LSS, LTB, LTBR, LYZ, M6PR, MACROH2A1, MAD2L2, MADD, MAFG, MAN2A2, MAP2K3, MAP3K11, MAP3K13, MAPK1IP1L, MAPK9, MAPKAPK2, MAPKBP1, MAPRE1, MAPRE2, MARCHF9, MARF1, MAT2B, MAZ, MBD3, MBD4, MBNL1, MBNL2, MBOAT7, MBTPS1, MCAT, MCCC1, MCEE, MCL1, MCM2, MCM3, MCMBP, MCOLN2, MCRIP1, MCRIP2, MDH2, MED24, MED27, MED6, MED7, MEF2A, MEF2D, MEGF9, MEIS1, MELTF, MESD, MEST, METTL1, METTL21A, METTL2A, METTL2B, METTL9, MFAP4, MFF, MFHAS1, MFN2, MFSD1, MFSD12, MGAT1, MGAT3, MGAT4B, MGMT, MIA3, MID1IP1, MIER2, MINDY1, MINDY2, MLC1, MLEC, MLF2, MLLT11, MMACHC, MMADHC, MMP11, MMUT, MOB4, MOSPD3, MOV10, MPDU1, MPEG1, MPND, MPST, MRPL14, MRPL23, MRPL27, MRPL33, MRPL35, MRPL52, MRPL57, MRPS23, MRPS6, MRPS7, MRTFA, MSL2, MSN, MT-CO1, MT-ND4, MT-ND5, MTA2, MTAP, MTF1, MTG1, MTHFD1L, MTHFD2L, MTHFR, MTHFSD, MTMR1, MTMR14, MXD1, MXD4, MYADM, MYB, MYBPH, MYCL, MYD88, MYDGF, MYH9, MYL5, MYL6, MYL6B, MYLIP, MYO1F, MYO9B, MZT2B, N4BP2L2, NACC1, NAGA, NAGLU, NAGPA, NAMPT, NASP, NAT10, NCAPG, NCBP2AS2, NCF1, NCKAP1L, NCLN, NCOA3, NCOR2, NDC80, NDFIP2, NDST1, NDUFA2, NDUFA6, NDUFB5, NDUFB9, NDUFS3, NDUFS5, NDUFV1, NDUFV3, NECAP2, NEK6, NELFA, NET1, NFIC, NFYB, NINJ1, NIPSNAP2, NKIRAS2, NKX2-3, NLRP2, NLRP3, NME1, NMRAL1, NOD1, NOG, NOP16, NOP9, NPC2, NPEPPS, NRDC, NRP1, NSA2, NSD1, NSD2, NSDHL, NSMF, NSUN2, NTN1, NUCB2, NUDT16, NUDT2, NUP210, NUP214, NUP42, NUP85, NXPE3, NXT2, OAF, OAS2, OAZ1, OGFOD3, OPA1, OPA3, OPTN, ORAI2, ORMDL3, OSBPL5, OTULINL, OXR1, P2RX1, P2RY6, P2RY8, P3H1, P4HB, PABPC1, PABPC4, PACSIN2, PAK1IP1, PAN3, PANK2, PANX1, PANX2, PAQR4, PARN, PARP8, PCBD1, PCBP1, PCCB, PCED1A, PCED1B, PCGF5, PCK2, PCLAF, PCMT1, PDCD2, PDCD6IP, PDE4D, PDE4DIP, PDE6G, PDK1, PDLIM1, PDPR, PDXDC1, PEA15, PECAM1, PES1, PET100, PEX3, PEX6, PFDN2, PFDN4, PFN1, PGAM4, PGGT1B, PGLS, PGM3, PGP, PGRMC2, PHACTR1, PHB2, PHETA1, PHF14, PHF19, PHF2, PHF23, PHF5A, PHIP, PHPT1, PHYH, PI4K2B, PIGB, PIGV, PIGX, PIK3CB, PIK3R6, PIM1, PIM2, PIN4, PISD, PITPNM1, PKIG, PKM, PKP4, PLAAT4, PLAC8, PLAUR, PLB1, PLBD2, PLCL2, PLD3, PLD4, PLEK, PLEKHB2, PLEKHO2, PLIN2, PLOD1, PLOD3, PLRG1, PLXND1, PMAIP1, PNP, PNPLA4, PNPO, POLA1, POLD1, POLE3, POLM, POLR1A, POLR1G, POLR2A, POLR2I, POLR3C, POLR3D, POLR3H, POMP, POMT2, POP4, POR, PPA1, PPIF, PPIP5K2, PPM1D, PPM1F, PPP1R10, PPP1R14B, PPP1R18, PPP1R35, PPP1R7, PPP2R2D, PPP2R3B, PPP2R5C, PPP3CB, PPT1, PQBP1, PRAM1, PRCP, PRDX1, PRDX3, PRELID1, PREX1, PRKACB, PRKCD, PRKD2, PRKDC, PRKRA, PRL, PRMT1, PRMT3, PRP4K, PRPF19, PRPF40A, PRPF40B, PRPS2, PRR5L, PRRC2C, PRSS23, PSAP, PSMC3, PSMD1, PSMD12, PSME1, PSME4, PSMG3, PSPH, PSTPIP1, PTBP1, PTBP3, PTGDS, PTGES3, PTGFRN, PTK2, PTOV1, PTRHD1, PTTG1IP, PURA, PXK, PYCARD, PYGL, QDPR, QPCTL, QSOX1, RAB11FIP1, RAB1B, RAB21, RAB27A, RAB2A, RAB3D, RAB3GAP1, RAB7A, RAB8A, RAB9A, RABGGTB, RAC1, RACK1, RAF1, RALA, RALB, RALBP1, RALGAPA1, RANGAP1, RARS1, RASA4B, RASAL3, RASGRP2, RASIP1, RASSF1, RASSF2, RBBP6, RBM10, RBM15, RBM15B, RBM3, RBM45, RBM47, RBMS1, RBPJ, RC3H1, RCAN1, RCBTB1, RCC1, RCC2, RCSD1, RDH10, RECQL, REEP5, REPIN1, REX1BD, RFK, RFLNB, RFTN1, RFXANK, RGL1, RGS10, RHBDF2, RHEB, RHOBTB2, RHOC, RHOF, RHOH, RHOQ, RILPL2, RIN3, RIPK2, RITA1, RLF, RMC1, RNASE2, RNASE6, RNASEH2B, RNF135, RNF169, RNF187, RNF2, RNF24, RNFT1, RNH1, RNPEPL1, ROGDI, ROMO1, RPE, RPL12, RPL15, RPL18, RPL22L1, RPL26, RPL28, RPL29, RPL3, RPL35, RPL35A, RPL36, RPL4, RPL41, RPL6, RPL7A, RPL7L1, RPL8, RPLP0, RPLP2, RPP25L, RPP38, RPS12, RPS14, RPS15, RPS18, RPS19, RPS2, RPS27, RPS27A, RPS28, RPS29, RPS3, RPS3A, RPS4X, RPS6KA1, RPS6KA4, RPS9, RPSA, RPSA2, RPUSD1, RPUSD2, RRAGC, RRAS, RRM2, RRP1B, RRS1, RSL1D1, RSU1, RTCB, RTKN, RTL6, RTRAF, RUMY3, RUMY4, RXRA, S100A10, S100A12, S100A4, S100A6, S100A8, S100A9, SAFB2, SAMD1, SAMHD1, SAP18, SAP30L, SARS1, SAT1, SCAF11, SCAF4, SCAMP1, SCAMP3, SCARB1, SCARB2, SCD, SCPEP1, SDE2, SDHD, SEC13, SEC22C, SEC61A1, SEL1L3, SEMA4A, SERBP1, SERPINB1, SERPINF1, SERPING1, SERTAD3, SESN2, SETD1A, SF3B1, SF3B4, SGTA, SH2B2, SH3BGRL3, SH3KBP1, SHFL, SHMT2, SIDT2, SIGLEC10, SIK3, SIL1, SIMC1, SIPA1, SIRAL2, SIRPA, SKI, SKIC3, SKIDA1, SLC12A8, SLC15A4, SLC16A3, SLC17A5, SLC19A1, SLC1A5, SLC20A1, SLC25A10, SLC25A16, SLC25A19, SLC25A20, SLC25A26, SLC25A33, SLC25A36, SLC25A37, SLC25A6, SLC26A6, SLC2A4RG, SLC2A8, SLC30A9, SLC35A3, SLC35E1, SLC35F2, SLC37A2, SLC38A10, SLC38A12, SLC38A9, SLC39A9, SLC41A3, SLC43A2, SLC43A3, SLC44A1, SLC44A2, SLC45A4, SLC48A1, SLC50A1, SLC61A1, SLC66A1, SLC66A3, SLC9B2, SLF1, SLK, SLTM, SLX1A, SLX4IP, SMAD2, SMAP1, SMARCA4, SMARCC1, SMG6, SMIM10L1, SMIM24, SMIM3, SMPD4, SMYD3, SNAP29, SNAP47, SNRK, SNRNP25, SNRPB2, SNRPC, SNRPD3, SNRPF, SNX12, SNX2, SOCS1, SOCS2, SON, SORD, SOX4, SP110, SP3, SP4, SPACA9, SPART, SPATA24, SPC24, SPG11, SPI1, SPNS3, SPON2, SPOP, SPRY2, SPRYD3, SPRYD4, SPSB3, SQSTM1, SRA1, SREBF2, SREK1, SRF, SRGAP2, SRGN, SRP72, SRRT, SRSF5, SRSF6, SRSF9, SSB, SSBP2, SSH1, SSNA1, ST13, ST3GAL6, ST6GAL1, ST8SIA4, STAB1, STAP1, STARD3, STAT2, STAT3, STAT5B, STAT6, STAU1, STC2, STIL, STK17B, STK24, STK32C, STK40, STMP1, STOM, STRADB, STRBP, STS, STX5, STXBP4, SUB1, SUCLG2, SUCO, SUGP2, SULF2, SUMF1, SUMO1, SUMO2, SUMO4, SUSD3, SUSD6, SVIP, SYF2, SYMPK, SYNC, SYNGR2, SYTL1, SYTL4, TACC3, TADA2B, TAF11, TAF13, TAF1D, TAGAP, TAGLN2, TALDO1, TAPT1, TARS1, TATDN3, TAX1BP3, TBC1D1, TBC1D10C, TBC1D14, TBC1D20, TBC1D22A, TBC1D25, TBXA2R, TCEA1, TCF3, TCF4, TCL1A, TDRD7, TEAD3, TECR, TEDC1, TEFM, TELO2, TENT5A, TESC, TEX2, TEX30, TFAP4, TFE3, TFEB, TGFB1, TGFBI, THAP1, THAP7, THRAP3, THUMPD1, TICAM1, TIE1, TIMCC, TIMM10, TIMM13, TIMM17A, TIMM23, TIMM50, TIMM8B, TIMP1, TIMP2, TK1, TKT, TLE5, TLNRD1, TLR1, TLR10, TLR2, TMBIM6, TMCO4, TMED10, TMED9, TMEM106A, TMEM11, TMEM116, TMEM119, TMEM147, TMEM160, TMEM164, TMEM167A, TMEM170B, TMEM208, TMEM221, TMEM248, TMEM250, TMEM273, TMEM276, TMEM33, TMEM42, TMEM50B, TMEM63A, TMEM69, TMEM86B, TMEM9, TMEM94, TMEM97, TMSB10, TMSB4X, TMUB1, TNFRSF1A, TNFRSF1B, TNFRSF21, TNFRSF4, TNFSF13B, TNIP1, TNNT1, TNPO1, TNRC6B, TOE1, TOLLIP, TOM1L2, TOP3A, TOPBP1, TOR1B, TOR3A, TOR4A, TOX, TOX4, TPD52L2, TPM3, TPM4, TPMT, TPP1, TPRA1, TPST2, TRAF3IP3, TRAIP, TRAP1, TRAPPC1, TRAPPC11, TRAPPC12, TRAPPC2L, TRIB2, TRIB3, TRIM25, TRIM56, TRMT10C, TRMT6, TRPM2, TRPM4, TSC22D1, TSC22D4, TSPAN33, TSPO, TSSC4, TST, TSTD1, TTC1, TTC3, TTC39C, TTC7A, TTF2, TTLL12, TUBA1A, TUBA1C, TUBD1, TWF2, TXLNA, TXNIP, TYROBP, U2AF1, U2SURP, UBAC2, UBALD1, UBALD2, UBAP2, UBASH3B, UBE2B, UBE2E3, UBE2G1, UBE2L6, UBE2V2, UBE3C, UBE4A, UBE4B, UBN1, UBOX5, UBR3, UBXN7, UCHL3, UGGT1, UGP2, UHRF2, UNC13D, UNC93B1, UPK3A, UPRT, UQCC2, UQCC5, UQCR10, USE1, USF2, USP15, USP22, USP34, USP6NL, USP7, UTF1, UTP15, UTP3, UVRAG, VAMP8, VARS1, VASP, VAT1, VAV1, VCP, VDAC3, VEGFA, VHL, VMAC, VPREB1, VPS16, VPS28, VPS35L, VPS41, VPS53, VPS72, VSIG10, VSIR, WARS1, WASHC2A, WDHD1, WDR1, WDR20, WDR25, WDR37, WDR4, WDR5, WDR55, WDR89, WDR90, WIPF1, XBP1, XKR8, XPO5, XRCC6, XRRA1, XYLT1, YLPM1, YPEL5, YWHAB, YY1, ZBED4, ZBED5, ZBTB3, ZBTB44, ZC3H6, ZC4H2, ZCCHC10, ZCCHC9, ZDHHC18, ZDHHC7, ZDHHC8, ZDHHC9, ZEB2, ZFAND1, ZFAND2A, ZFAND2B, ZFAND3, ZFHX3, ZFP36L1, ZFP91, ZFPM1, ZMAT3, ZMYM4, ZMYND19, ZNF142, ZNF16, ZNF202, ZNF207, ZNF212, ZNF226, ZNF275, ZNF282, ZNF341, ZNF385A, ZNF397, ZNF408, ZNF419, ZNF428, ZNF480, ZNF524, ZNF551, ZNF562, ZNF581, ZNF593, ZNF672, ZNF677, ZNF703, ZNF74, ZNF784, ZNF787, ZNF865, ZNF875, ZNFX1, ZNG1A, ZNRF2, ZPR1, ZSCAN18, ZSCAN31, ZSWIM1, ZW10, ZYX

Column: 41375_2025_2791_MOESM9_ESM.xlsx-sigCD19-_log2FC_8-name
Genes (49): APOL6, ASS1, BCL2, BIK, CD276, CD86, CHCHD3, COPB1, COXFA4L2, DIPK1C, DPYSL3, DUSP12, FEZ1, FLT3, G0S2, GPR132, HMX3, IGFBP4, IK, KCNK10, LILRB4, LRFN3, LTK, MEI1, NKX2-3, NLRP3, NTN1, P2RX7, PBX3, PKD1, PPP1R16B, PRL, PRNP, PSAT1, SEMA4C, SFMBT2, SKIC8, SLC12A8, STC2, TAF6, TBCB, TCL1A, THBD, TMEM119, TNF, UPK3A, USP3, VWA1, ZDHHC18

Column: 41375_2025_2791_MOESM9_ESM.xlsx-sigCD19_log2FC_8-name
Genes (80): ANXA2R, APOL6, ARID3B, ASS1, BANK1, BLK, CA6, CD109, CD19, CDK9, CHI3L2, CLEC9A, COL6A2, COXFA4L2, DAZL, DNAH11, DTX1, FGFBP2, FLT3, GPC3, GRAP, GSDME, HMGA2, IKZF2, IL7R, KCNK12, KLRB1, LBH, LCN6, LIMS2, LMOD3, LRRC42, MAL, MED19, MEF2A, MELTF, MMACHC, NCOR2, NKD2, NKX2-3, NOG, NPTX2, NTN1, OSBPL3, PAX5, PBX3, PDGFRB, PDK1, PLAAT4, POLM, POLR1E, PPP1R16B, PRL, PRR5L, PSAT1, PSIP1, PTGIS, RFX5, RIMS3, SCN3A, SLC12A8, SLC5A3, SOCS1, SRPK3, STC2, TBCB, TCL1A, TGFBR2, TLR10, TMEM119, TMEM221, TNFRSF18, TNFRSF4, TOX, USP3, VAT1L, VPREB1, VPREB3, ZCCHC7, ZXDC

Column: 41375_2025_2791_MOESM10_ESM.xlsx-Trentin_infant_Up-name; 41375_2025_2791_MOESM10_ESM.xlsx-Trentin_infant_Up-name_1
Genes (39): BAALC, BCAT1, BLNK, CAMK2D, CCNA1, CD81, CEP70, CHML, CLEC14A, DHTKD1, EI24, ERGIC1, FBXO41, GPM6B, GREM1, HDDC2, IGF2BP2, KCTD15, LAT2, LGALS1, MACROD2, MEIS1, MSH6, MXRA7, PEBP1, PMAIP1, PPP1R14A, PRDX1, PRMT5, PSD3, PSMA6, PTMA, RHOB, SET, SMC6, STRBP, TAX1BP3, TPM4, ZMAT3

Column: 41375_2025_2791_MOESM10_ESM.xlsx-Trentin_infant_Down-name; 41375_2025_2791_MOESM10_ESM.xlsx-Trentin_infant_Down-name_1
Genes (77): ABHD5, ACSL1, ACTN1, ALDH1A1, ANPEP, ANXA1, ARHGAP9, ATXN1, BIN2, BPI, C1orf162, C5AR1, CASP8, CCPG1, CD1D, CD300A, CD36, CEBPB, CEBPE, CFLAR, CHIT1, CLEC12A, CRLS1, CTSS, DEF8, DEFA4, EIF4E3, EIF4EBP2, EML4, ENPP4, ENTPD1, FBXO9, FGFR1OP2, HAL, HK3, IFI44, IL10RA, IL1R1, IRF5, IVNS1ABP, LBR, LTF, MAP3K2, MARCKS, MBOAT2, MCTP2, MEGF9, MPEG1, MPP7, PDGFC, PDXK, PGM1, PIK3CB, PPBP, PRAM1, PRTN3, PTGS2, PTPN22, PYGL, RHOU, RTN3, S100A12, S100A9, S100P, SCRN1, SLC16A6, SLC25A37, SLC2A5, STX3, STXBP5, SVIP, SYNE1, THBS1, TRAFD1, TSPAN2, TYROBP, UGCG

Column: 41375_2025_2791_MOESM10_ESM.xlsx-Trentin_non-infant_Up-name; 41375_2025_2791_MOESM10_ESM.xlsx-Trentin_non-infant_Up-name_1
Genes (20): BCL11A, CD19, CD96, CEP70, GALNT2, HOXA10, HOXA9, JMJD1C, LUZP1, MEF2A, MZF1, NAP1L1, NUDT7, PROM1, QPRT, SF1, SH3YL1, SOX4, TOP1, TPR

Column: 41375_2025_2791_MOESM10_ESM.xlsx-Trentin_non-infant_Down-name; 41375_2025_2791_MOESM10_ESM.xlsx-Trentin_non-infant_Down-name_1
Genes (93): ABHD2, ABHD5, ACTB, AGPS, AGTRAP, APLP2, APP, ARFGEF1, BCL6, CANT1, CAST, CD46, CD55, CDC42SE2, CDC50A, CEBPD, CES1, CFL1, CFLAR, CLEC7A, CNPY3, COTL1, CPA3, CPD, CST3, DAZAP2, EML4, ERLIN1, FAS, FNDC3B, FTL, GAPDH, GLRX, GLUL, GRK6, GRN, HLA-B, HLA-C, IFIT3, IL1B, IRF4, JAK1, KCNE3, KCTD12, LEPR, LPCAT2, LYN, MAPK14, N4BP1, NPTN, NRBF2, OAT, OSBPL8, P4HB, PATL1, PICALM, PLSCR1, PPT1, PRKAR2B, PSTPIP2, PTPN12, RAB1A, RIOK3, RNF10, RRAGD, RSBN1, RUNX3, RYK, SERPINA1, SGPP1, SLC25A37, SLC2A3, SLC31A2, SLC7A7, SLK, SMC3, SNAP23, SPTLC2, SRGN, STAM, STAT1, STAT3, SVIL, TANK, TFDP1, TGFBR1, TLR2, TM9SF2, TPP1, UBE2D3, UBE2H, VAMP3, VCAN

Column: 41375_2025_2791_MOESM11_ESM.xlsx-LSC17_signature_vs_day7-name
Genes (16): ADGRG1, AKR1C3, ARHGAP22, BEX3, CD34, CDK6, CPXM1, DNMT3B, DPYSL3, EMP1, LAPTM4B, MMRN1, NYNRIN, SMIM24, SOCS2, ZBTB46

Column: 41375_2025_2791_MOESM12_ESM.xlsx-log2FC_pvalue_vs_d7-Unnamed_45; 41375_2025_2791_MOESM12_ESM.xlsx-interesting_genes-name
Genes (13): ASS1, ATF5, CD96, CSRP2, CSTA, EBF1, IRF8, LAMP5, NCOR2, PRDX1, PRL, SLC7A11, TRPM4
